Source: Rummagene, which extracts columns of genes from supplementary tables. Genes are given as human symbols even where the study used another organism, and not in the table's order.

Genes (5): FFAR4 FFAR1 FFAR2 FFAR3 GPR84
Column: ijms-22-01763.nxml--Receptor
Caption: A summary of the FFA receptor expression profile and biological function is shown in **Table 1**  Summary of free fatty acid (FFA) receptor expression profile and biological functionsFFAR1FFAR2FFAR3FFAR4GPR84

Paper: PMC7916689
